Paper: PMC8239228
Gene lists read by software from the paper's tables and supplementary files (Rummagene). Names were converted to human gene symbols, whatever the organism studied; row order is not kept.

Column: Data_Sheet_1.docx-0-Table_S6_Primers_used_for_PCR_validation
Caption: The detailed materials and methods used in “loss-of-function exploration” can be found in the **Supplementary Appendix: Methods**  Click here for additional data file
Genes (19): ACTA2, CDH6, CRLF1, CXCL1, CXCL12, DKK1, DPYSL3, DST, FUCA1, GJA1, IL15, ITGB1, LAMA2, LAMC2, MAGEE1, MEST, NT5E, PLOD2, PLOD3

Column: Table_5.XLSX-LASSO-Table_S5_EMT-related_gene_list_through_LASSO_analysis
Caption: found to be related to prognosis based on LASSO analysis (Supplementary Figure 2 and **Supplementary Table 5**)  Click here for additional data file
Genes (31): ACTA2, CDH6, COL7A1, COLGALT1, CRLF1, CXCL1, CXCL12, DKK1, DPYSL3, DST, ECM1, ELN, FAP, FUCA1, GADD45B, GJA1, GPC1, IGFBP2, IGFBP3, IL15, ITGB1, LAMA2, LAMC1, LAMC2, MAGEE1, MCM7, MMP14, MMP3, NT5E, PLOD2, PLOD3

Column: Table_5.XLSX-LIMMA-Table_S5_EMT-related_gene_list_through_LIMMA_method
Caption: found to be related to prognosis based on LASSO analysis (Supplementary Figure 2 and **Supplementary Table 5**)  Click here for additional data file
Genes (13): BDNF, DKK1, DST, ECM1, GADD45B, IGFBP3, ITGB1, ITGB5, LAMC2, MCM7, MEST, MMP14, NT5E

Column: Table_1.XLSX-Supplementary_Table_1-Unnamed_3
Caption: al., 2015 and MSigDB2 . A detailed list of EMT-related genes is presented in **Supplementary Table 1**  Click here for additional data file
Genes (1011): ABCB1, ABCC3, ABCG2, ACKR4, ACTA2, ACTG2, ACTL6A, ACTN4, ACVR1, ADAM10, ADAM12, ADAM17, ADIPOQ, ADM, AFAP1L2, AGER, AGO2, AGR2, AGTR1, AHR, AJAP1, AJUBA, AKT1, AKT2, AKTIP, ALAD, ALDH1A1, ALDOB, ALK, ALX4, AMHR2, ANG, ANGPTL4, ANPEP, ANXA1, ANXA2, ANXA5, APBB1, AQP3, AQP5, AQP9, AR, ARHGEF12, ARHGEF2, ARMC8, ARRB1, ART1, ASCL1, ASCL2, ATM, ATP5MK, ATXN1, AURKA, AXIN1, AXIN2, AXL, BAG3, BATF2, BBC3, BCL2, BCL2L1, BCL6, BDNF, BHLHE40, BIRC2, BIRC5, BMI1, BMP2, BMP4, BMP6, BMP7, BOP1, BRAF, BRCA1, BRD4, BRD7, BRF2, BRMS1, BSG, BTBD7, BTRC, C5AR1, CA9, CAMK1D, CAPNS1, CAPZA1, CARD10, CAV1, CAVIN1, CBLB, CBR1, CBY1, CCL18, CCL19, CCL2, CCL20, CCL21, CCL22, CCL25, CCL3, CCL5, CCN1, CCN2, CCN5, CCN6, CCNA2, CCND1, CCND2, CCNDBP1, CCNG2, CCR2, CCR5, CCR6, CCR7, CCR9, CD14, CD151, CD24, CD274, CD36, CD44, CD63, CD82, CDC42, CDH1, CDH11, CDH13, CDH2, CDH5, CDK14, CDK3, CDK5, CDKL2, CDKN1A, CDKN1B, CDKN2A, CDX2, CEACAM1, CEACAM5, CEACAM6, CEBPA, CEBPB, CEMIP, CEP164, CERS6, CFTR, CIP2A, CIRBP, CKS2, CLDN1, CLDN4, CLDN7, CLK2, CLU, CMTM8, CNTN1, COL8A1, COL8A2, CPEB1, CREB1, CREBBP, CRIM1, CRIPTO, CRK, CRKL, CRMP1, CRP, CRYAB, CSF2, CSK, CSNK2B, CSPG4, CTBP1, CTHRC1, CTNNB1, CTNNBIP1, CTNND1, CTSL, CTSZ, CUL3, CUL4A, CUX1, CX3CL1, CXCL12, CXCL13, CXCL14, CXCL16, CXCL5, CXCL8, CXCL9, CXCR2, CXCR4, CYB5R1, CYP1B1, CYP3A5, CYP4Z1, CYP7B1, DAB2, DAB2IP, DAPK1, DCLK1, DDR1, DDR2, DDX5, DICER1, DKK1, DKK3, DLX2, DLX4, DNAJB6, DNMT1, DNMT3B, DVL2, DYRK2, E2F1, ECT2, EDN1, EDNRA, EED, EEF1D, EFEMP1, EFNB2, EGF, EGFL7, EGFR, EGLN3, EGR1, EHD1, EHD2, EHMT2, EIF2AK3, EIF2S1, EIF3I, EIF4E, EIF4G1, EIF5A, EIF5A2, ELAVL1, ELF5, ELK1, ELK3, ELL3, ELSPBP1, EML4, EMP3, ENG, ENO1, EP300, EPAS1, EPB41L3, EPB41L5, EPCAM, EPHA2, EPHA4, EPHA8, EPHB2, EPHB3, EPO, EPS8, ERBB2, ERBIN, ERF, ERG, ERN1, ERRFI1, ESR1, ESR2, ESRP1, ESRP2, ESRRA, ESRRB, ETS1, ETS2, ETV1, ETV4, EXOC4, EXOC7, EZH2, EZR, F11R, F2, F2R, F2RL2, F3, FAM3C, FAS, FASN, FBLN1, FBLN5, FBP1, FBXO11, FBXO45, FBXW7, FCN2, FERMT1, FERMT2, FGF1, FGF19, FGF2, FGF9, FGFR1, FGFR2, FHL1, FHL2, FHOD1, FKBP5, FLNA, FLOT2, FLT1, FMR1, FN1, FOSL1, FOXA1, FOXA2, FOXC1, FOXC2, FOXJ2, FOXK2, FOXM1, FOXN1, FOXN3, FOXO1, FOXO3, FOXO4, FOXP2, FOXQ1, FOXR2, FRAT1, FSCN1, FSCN2, FSHR, FST, FSTL1, FURIN, FUT4, FZD2, FZD7, G3BP1, GAB2, GAPDH, GATA1, GATA3, GATA6, GDF15, GEMIN2, GH1, GIPC2, GJB1, GJB2, GKN2, GLI1, GLI2, GLIPR2, GLO1, GLRX, GLS, GLS2, GMNN, GNA13, GOLGA2, GOLM1, GOLPH3, GPC3, GPI, GPR32, GREM1, GRHL2, GRIN1, GRN, GSK3A, GSK3B, GSN, H2AX, H2AZ1, HAND1, HAS2, HAVCR2, HBEGF, HDAC1, HDAC2, HDAC3, HDAC4, HDAC5, HDAC6, HDAC8, HDAC9, HDGF, HES1, HGF, HIC1, HIF1A, HINT2, HIP1, HIPK2, HK2, HMGA2, HMGB1, HMGB3, HMOX1, HNF4A, HNRNPAB, HOOK1, HOXA10, HOXA13, HOXA9, HOXB13, HOXB7, HOXB9, HOXD9, HPGD, HPSE, HRAS, HRG, HS3ST3B1, HS6ST2, HSF1, HSP90AA1, HSPA4, HSPA5, HSPB1, HSPB2, HTN1, ID1, ID2, IDH1, IDH2, IFT88, IGF1, IGF1R, IGFBP3, IGFBP7, IGSF8, IKBKG, IL11, IL17A, IL17RD, IL18, IL1B, IL22, IL23A, IL27, IL4, IL6, IL6R, ILK, IMP3, ING4, INPP4B, IRF6, IRF8, IRGM, IRS1, IRS2, ISG15, ITCH, ITGA2, ITGA3, ITGA5, ITGA6, ITGB1, ITGB3, ITGB4, ITGB6, JAG1, JAG2, JAK2, JAK3, JARID2, JUN, JUNB, KAT2B, KAT8, KCNH1, KCNN4, KDM1A, KDM3A, KDM4B, KDM5A, KDM5B, KDM6A, KDM6B, KDR, KHDRBS1, KIF5B, KIT, KL, KLF17, KLF4, KLF5, KLF6, KLF8, KLK6, KMT5A, KRAS, KRT17, KRT18, KRT19, KRT7, KRT8, L1CAM, LAMA1, LAMA5, LAMC2, LASP1, LATS1, LCN2, LEF1, LEFTY1, LEP, LETMD1, LGALS1, LGALS3, LGALS9, LGR4, LGR5, LHX2, LIF, LIMA1, LIMS1, LIN28A, LMNA, LMNB1, LOX, LOXL2, LOXL3, LRG1, LRIG1, LRP6, LRRFIP1, LTBP1, LYN, LYPD3, MACC1, MAD2L2, MAGEC2, MAGED1, MAP2K1, MAP3K3, MAP3K4, MAP3K7, MAP4K4, MAPK1, MAPK14, MAPK3, MAPK7, MAPK8, MARVELD1, MARVELD3, MBD3, MCAM, MCL1, MCRIP1, MDK, MDM2, MDM4, MED28, MEF2D, MET, MGAT3, MGLL, MICA, MICAL2, MICALL2, MITF, MLLT3, MMD, MMP1, MMP11, MMP13, MMP14, MMP19, MMP2, MMP3, MMP7, MMP8, MMP9, MRC2, MRTFA, MRTFB, MSI2, MSLN, MSN, MST1R, MSX2, MTA1, MTA3, MTDH, MTHFD2, MTOR, MTUS1, MUC1, MUC16, MUC2, MUC4, MYB, MYBL2, MYC, MYCN, MYD88, MYL2, MZF1, NAMPT, NANOG, NANOGP8, NANOS3, NCOA3, NCSTN, NDRG1, NDRG2, NEDD4L, NES, NEUROG3, NF1, NFIC, NFIL3, NFKB1, NFKBIA, NHERF1, NKX3-2, NKX6-1, NLRP3, NME1, NMI, NODAL, NOG, NOTCH1, NOTCH2, NOTCH3, NOTCH4, NOX1, NPPA, NR1H3, NR1I2, NR2C2, NR2F2, NR4A1, NR5A2, NREP, NRP1, NRP2, NTN1, NTN4, NTRK2, NTRK3, NUAK1, NUBPL, NUCB2, NUCLEOLIN, NUMB, OCLN, OLA1, ONECUT2, OPRM1, OSM, OVOL2, P2RY2, PADI4, PAG1, PAK1, PAK4, PAK5, PAQR3, PARD3, PARD6A, PARP1, PAWR, PAX2, PBX3, PBXIP1, PCBP1, PCDH9, PCGF2, PCMT1, PCSK1, PDCD1, PDCD4, PDCD6IP, PDE4A, PDGFB, PDGFD, PDGFRB, PDPN, PEAK1, PEBP1, PEBP4, PEG10, PFN2, PGF, PGRMC1, PHLDA1, PHLDA2, PIK3CA, PIK3R1, PIK3R3, PIM2, PIN1, PITPNM1, PITPNM3, PKD1, PKP3, PLA2G4A, PLAC8, PLAGL2, PLAUR, PLS3, PLXND1, POGLUT1, POMC, POPDC1, POSTN, POU5F1, PPARG, PPARGC1A, PPM1D, PPP1R8, PRDX1, PRKAA1, PRKAA2, PRKCA, PRKCE, PRKCI, PRKCQ, PRMT1, PROKR1, PROM1, PROP1, PROX1, PRRX1, PRRX2, PRSS8, PRUNE1, PSME3, PSTPIP1, PTEN, PTGS2, PTHLH, PTK2, PTN, PTP4A2, PTP4A3, PTPA, PTPN11, PTPN14, PTPN6, PTPRZ1, PTX3, QKI, RAB22A, RAB43, RAC1, RACK1, RAF1, RASA1, RASAL2, RASSF1, RB1, RBFOX3, RBM8A, RBP2, RDX, RELA, REPIN1, RGCC, RGS3, RHOA, RHOB, RHOC, RHOG, RNF111, RNF8, RNH1, ROCK1, ROCK2, ROR1, ROR2, RORC, ROS1, RPL22L1, RPS6KB1, RUNX1, RUNX2, RUNX3, S100A2, S100A4, S100A6, S100A8, S100A9, S100P, SALL1, SALL4, SATB1, SATB2, SCEL, SCIN, SCRIB, SCUBE2, SCUBE3, SDC1, SDC2, SEMA3E, SEMA4A, SEMA4C, SEMA7A, SENP1, SENP2, SERPINB4, SERPINE1, SERPINF1, SERPINI1, SETD7, SETDB1, SFRP2, SFTPC, SHC1, SHH, SIAH1, SIAH2, SIM2, SIN3A, SIRT1, SIRT3, SIX1, SKI, SKIL, SKP1, SKP2, SLC2A1, SLC30A7, SLC39A6, SLIT3, SMAD2, SMAD3, SMAD4, SMAD7, SMAD9, SMC1A, SMC3, SMURF2, SNAI1, SNAI2, SNW1, SOCS3, SOD2, SON, SOX17, SOX2, SOX3, SOX4, SOX5, SOX9, SP1, SPARC, SPDEF, SPHK1, SPOCK1, SPOP, SPP1, SPRR2A, SPRY1, SPRY2, SPZ1, SQSTM1, SRC, SREBF1, SRF, SRI, ST14, ST6GAL1, ST8SIA1, STAT1, STAT3, STAT5A, STAT5B, STC2, STIM1, STIM2, STK11, STK26, STK33, SUFU, SUZ12, TAB1, TACC3, TBK1, TBL1XR1, TBX2, TBX20, TBX3, TBXT, TCF21, TCF3, TCF4, TCF7, TEAD1, TEAD2, TERT, TET1, TET3, TFCP2, TFDP3, TGFA, TGFB1, TGFB1I1, TGFB2, TGFB3, TGFBR1, TGFBR2, TGFBR3, TGM2, THBD, TIAM1, TIMELESS, TIMP1, TIMP2, TIMP3, TIPE2, TJP1, TLE1, TLE4, TLN1, TLR4, TM4SF5, TMPRSS4, TNC, TNF, TNFRSF11A, TNFSF10, TNFSF11, TNFSF12, TNFSF15, TNS1, TNXB, TP53, TP53BP1, TP53BP2, TP53INP1, TP63, TP73, TPBG, TRAP1, TRIM11, TRIM16, TRIM28, TRIM33, TRIM37, TRIM62, TRPC5, TRPM8, TRPS1, TSC1, TSC2, TUFM, TUFT1, TUG1, TWIST1, TWIST2, TXN, TXN2, TXNIP, TYMS, TYRO3, UBE3C, UBR5, UCHL3, UCP2, UHRF1, UHRF2, UIMC1, USP22, USP9X, VANGL1, VASH2, VCAN, VCP, VDR, VEGFA, VGLL4, VHL, VIM, VSIG4, VSNL1, VTN, VWCE, WASF3, WNT1, WNT11, WNT3A, WNT5A, WNT5B, WNT6, WT1, WWOX, WWTR1, XBP1, XRN2, YAP1, YBX1, YPEL3, YWHAG, YWHAZ, YY1, ZBTB33, ZEB1, ZEB2, ZFP36, ZFYVE9, ZMYND8, ZNF143, ZNF217, ZNF746, ZYX
